Paper: PMC8143797 (part 2 of 3)
Source: Rummagene, which extracts columns of genes from supplementary tables. Genes are given as human symbols even where the study used another organism, and not in the table's order.

Column: elife-62857-fig3-data2.xlsx-DEgenes_SW872_TAZ-CAMTA1_vs_EV-Gene
Genes (1341): PKP4, DRD2, DCT, GBP1, SORL1, CEBPD, DCTPP1, TMEM92, MMP1, FBXO9, ASPA, PRICKLE1, CHI3L1, CREG1, NEU3, METTL13, TIE1, PANX2, MAX, GPNMB, OPTN, BCAM, ZHX3, RIC1, OSTM1, TMEM64, SERPINB9, TWNK, AP1M2, SOCS6, RPS19, EPHX1, RPL19, SPRY2, SLC25A22, NICOL1, LCTL, ARHGEF10, AHCYL1, CIMIP2C, TRIM14, APRT, PDXDC1, ITGA3, RASGRF1, PPIF, LRRN2, SLC16A5, CAV1, CARD16, PTCH1, MYO1E, ZNF691, LIN28A, KLHL42, RALGPS2, SORBS1, GATA4, TNFSF18, PLXNB2, DNAJB4, RPS4X, MRPL24, GLP1R, DSE, SH3BGRL2, TBC1D9, ARHGEF10L, VGF, SYT11, GLI3, COG5, PCDH12, POSTN, HSBP1L1, SPOCK2, NEO1, SCARF2, VCAN, SERPINE2, TEK, POLR3D, EEF1A1, RAPGEF1, RAB11FIP1, CSNK1E, NPPB, PLEKHA7, ADISSP, CDK4, SNRPE, CDK5, CALHM5, PDPN, TRAK1, RPS28, PROCR, PPM1K, NOP16, CLTB, THBS2, PLCB4, STOM, NPAS1, UBE2W, ITPR2, MYH14, GHR, RAB2A, NANOS1, PKD2, ZNF219, BASP1, NDST1, CDCA7L, CAP2, PGRMC2, ADAMTS12, PABIR2, SIGLEC15, CCDC51, DAG1, JDP2, NUDCD1, AHRR, CPNE7, COL14A1, EID2, TYRP1, P2RX6, CRMP1, RPL10, TOP1MT, UBE2J1, NXPE3, TCF7L1, TMEM177, RGPD6, INSYN1, CREB3L2, TENM3, NCOA3, HPCAL4, GSTA4, PPIH, QKI, GPC4, SH3BP5, ATP2B2, EIF2B1, FZD1, SHTN1, RPS11, NBPF10, BEX1, CHST3, PARP8, ZIK1, TSC22D1, SMIM3, ZNF618, GAGE12C, TRMT1, ADCY6, FRMD7, FBXL7, SEMA3B, MYCL, MAN1C1, ITIH3, PPP1R12B, RPS6, ANGPT2, RBMS3, LAMP5, EEF1D, CSF1, CIAO1, KPNA4, TNFRSF12A, MBNL2, ITPA, PRXL2A, UNC5C, CASP10, BUB3, ABTB3, PEAK1, RPL17, WDR26, KANK1, ZNF7, GINM1, PPIC, FSCN1, PPM1F, MBP, USP43, FLT4, POP5, UCP2, GALNT6, QTRT1, CDKN1B, INPPL1, MORC4, PDF, CRYBB2, EIF4E3, SEPTIN6, ACTBL2, STX11, NUDCD2, NKD1, HOXA1, COL1A1, CHRM4, MAFK, SHISA3, CCN2, PICALM, RPS24, LRRC17, MAP4K4, KRT18, PRAG1, RPS15A, QRICH2, GPX8, MRTO4, PSENEN, SEMA3F, HECW1, TRIM37, COX20, SGMS1, SPTAN1, KIF23, TMEM139, ABCG2, B4GALNT3, LAMB2, OSMR, SRD5A1, GFOD2, SPTBN1, EBNA1BP2, HOXB9, ITSN1, EIF2AK2, RPL27A, OCLN, ADAT1, ALDH1B1, NFKB1, COL8A1, EDN1, CD47, TUBB2B, PRPF19, ITGA10, FHOD3, SEPTIN2, COL26A1, MFAP5, CLIC6, NTRK1, BCL6, STK32A, SBSPON, TGFBR3, RNF149, TGFBR2, SEC24D, KIAA1210, ADAMTS14, TRAF5, MRM2, UTP25, GTF3C2, ZNF135, RCN1, HES4, U2AF2, C9orf78, PCSK5, TNFRSF21, BPI, KLHL7, SEC22B, RPS21, RPL37A, STON1-GTF2A1L, MRPS18B, DDX25, FKBP5, MCC, NFX1, RPLP0, DOCK1, WWC1, PLEKHA6, PLA2R1, PTGR3, TMEM106C, F11R, LLGL2, COL5A1, MMP28, NPTX1, MAPRE3, TNNI1, SGCE, SLC37A2, NDUFS2, RPL27, PTPRK, ADGRB2, FAS, NXN, CX3CL1, CDKN2B, PLLP, NBPF14, KLHDC10, PES1, KDM8, PLIN2, VCL, HNRNPA1L3, WDR77, BLVRB, EIF4EBP3, RPP25, PLP2, SLC4A5, NFASC, PLCE1, NR0B1, FARSA, SNED1, CLP1, UBIAD1, CDKN1A, GALNT10, SERPINA1, KCTD20, CCN1, ZBED4, MAFF, PGRMC1, PAPLN, PYGL, CMKLR2, SEPTIN4, LHFPL6, PCDHGA11, NALCN, PDE11A, ADCY1, GSTM3, NPRL2, CAMTA1, SQOR, MEGF9, STT3B, PBX1, RAB3IL1, RTL5, PLOD2, KIAA1755, SNX1, CCDC78, PHLPP2, GAREM1, KRT8, FBLN1, CSF2RA, FMNL2, RPS18, B3GNT5, TOE1, TMEM101, MYL4, LIMS2, C21orf91, RBM47, CDYL2, GFRA3, BAIAP2L1, ALPP, TRAIP, SERPINA5, DMKN, HHAT, LUZP1, MEGF6, C16orf89, SLC12A7, RIPOR2, HDIP1, ENY2, FOSL2, STS, PHKB, WDR12, KLF13, RAB7B, AOPEP, DDR2, IGFBP5, CREG2, RPS27A, HSPA4, FGD4, TMEM163, S100A10, RNF122, USP18, SPPL2A, LGR4, JCAD, EDNRB, HEG1, SCRN1, DHPS, MAGEB3, TENT5B, CRYZL1, CXCL8, P2RX5, DPP4, CAVIN1, HNRNPF, DDTL, WHAMM, RMND1, FRMD3, ID3, MYH9, MDFI, PROSER2, ITGB1, SEC23A, EHD4, SGCB, BMP2, TTC33, STON1, RAB18, DTX4, CXCR5, PPP2CB, UBE2K, XAGE2, C1QBP, AMIGO1, ARL9, F13A1, C1R, NPAS2, SERPINH1, POLR1E, ADAM9, PPFIBP1, CREB3L1, TCOF1, MTMR14, NR4A1, ZNF185, PPARG, PALS1, C11orf96, IFNGR2, MID2, UBR5, MGME1, IRX4, DHRS2, NOC2L, SGMS2, ACY1, HOOK3, VTN, HOXC6, TLL2, EXOSC5, DAB2, AASS, PEG10, LAMP3, SMPDL3A, FAM89A, PNP, LATS2, ARG2, ACKR1, SPECC1, PDLIM5, ODF2, POLD2, RGS14, SLC16A4, GOLPH3, TRIM67, SLFN12, GAGE13, CLIC1, E2F8, TKFC, ANO4, RRBP1, PAK1, RFTN1, CRLF1, TMEM200A, ENOX1, PRDM5, PRPS1, SLC25A30, SGCD, WIPF1, EPHB1, PIWIL2, CCNB1IP1, FBLN5, CALB2, RPAIN, SYDE1, SCD5, RPL18, RPL11, CGNL1, ATAT1, NTN4, NECTIN2, PDCD1LG2, PDLIM3, GLT8D2, COQ4, RPS7, COL3A1, TRNP1, RPS12, GPC3, HOXC4, DPH2, STXBP5, EFEMP1, MSC, ULK2, MGLL, CRYAB, UGT8, RPL6, BCAR3, G6PD, NOTCH2, KIRREL1, SOWAHC, C19orf81, NUCB2, FHIP2A, PRKAR1B, MARCKS, USP48, NAV2, RUNX1, CIB2, CHN1, MAP3K1, SLC39A8, RALB, ALDH3B1, THG1L, RAPH1, MROH1, CORO2A, GABRA2, SVIP, RPL26, NOP56, SLC44A2, PATZ1, HSD17B2, LAMA5, SORD, TSPAN33, RUVBL2, SNAP23, RAP1A, LFNG, LAT, CD24, FZD5, FAM114A1, RAB37, NPR3, CTSV, DPYSL5, ADAM33, CHST2, DCAF8, CEBPZOS, C1orf226, CSNK2A1, KIF13A, RHBDF1, MID1IP1, AMOTL1, SLC2A13, RANGAP1, WRAP73, SLCO1B3, ATP2A3, MMP19, LRRC15, CTNNA1, UGT3A2, ENTR1, CCNYL1, NNT, ARHGAP9, INF2, PIP5K1A, EIF2AK4, TLCD2, MYPN, PALMD, ADM, TNFRSF10A, SACK1H, WTIP, LRP6, AKR1B10, RGS7, TRIB2, FAM78A, ELOVL5, LGMN, MICOS13, SYNJ2, IMPDH2, C2orf68, VSTM2L, SCG2, C1QTNF2, DAXX, RALY, TTYH2, TRIP10, NFE2, COQ9, PRR3, FZD6, TLCD4, MMP24, SAMD4A, NOX5, ZNF772, AGMAT, TBX3, PON2, ELFN2, FNBP1, PLEKHJ1, COL4A5, ZSWIM4, MALL, DZIP1, VILL, CFLAR, TP63, MAP2K4, THSD1, USP12, ITPRIPL1, RALGPS1, STAC, MPV17, KCNQ2, ARHGAP18, STK3, DNAJC6, PWWP2A, TMPRSS3, SNX10, FAM78B, C1S, PDGFRB, FAM43A, MYC, SYNPO2L, PLS3, SPTB, ADAM23, PI3, MACF1, EVI5, MFAP4, LOX, NHERF1, RNF145, IL2RB, LOXL2, PTPN14, WDR4, SMN2, ARHGEF12, KCTD11, GPR17, RAPGEF2, AHNAK, BEND7, PTH1R, PDSS1, RPL30, RPL18A, NKX3-1, SOCS2, TMEM43, TBC1D8B, OSBPL1A, RPL34, MTMR12, GALNT17, CUX2, TEX14, TMEM233, EHD2, COL6A3, TRAM2, RNF41, TRIM5, TRIML2, REPIN1, WDR46, GUSB, SHROOM4, KCNK13, PNMA8A, NT5DC1, MICAL3, MYO7B, PRRG4, PFN2, FBN1, HSPG2, RPL29, GLI2, CYP39A1, SRM, SPRED2, IGFBP7, USP32, PIEZO2, TMEM59L, BSN, SRPX2, ACKR3, CD70, B4GALNT1, DPM2, NHSL3, RIMS4, MARCKSL1, HLA-C, GAD1, TSPAN18, RUBCNL, FOXD2, MMP9, PLK2, RGS9, CLCNKB, FBXO17, FRMD4A, CYS1, NALF2, PMVK, ABCC4, SAT1, CPA1, UBTD2, HDAC7, RAB6B, MYADM, MRPL15, GABRR1, RPLP2, FYCO1, TTLL12, FMOD, SETD7, SLC66A3, SLC45A2, NEDD9, ANKLE1, MOK, TNFSF9, C7orf57, PARD6B, NMRK1, PMEPA1, MRO, DRAXIN, TPD52L1, FAM174B, HSD17B10, NHP2, REEP3, PTHLH, BFAR, IRAK1, BCS1L, CLU, MRPS16, RPL35, BICDL1, DCAF6, PIM3, YAP1, MYLK3, PRRG1, LAMA1, PPFIA3, EPDR1, MEF2A, RPL13A, WDR3, ZNF3, EXOC6B, MGAT5B, PLAUR, CRIM1, DENND3, KCNJ5, TIMP3, PARVA, CYP4F8, FEZ1, RPS5, XYLT1, NRBP2, PRKAG2, CYP4F11, SYTL4, LMBRD2, CEP112, ME1, RPS29, CXCL14, ASPH, ASTN2, COL12A1, LARS2, DCAF4, ANXA8L1, PLEKHA8, PHACTR2, CYP24A1, DKK1, EGLN1, PDCD6IP, CNN2, TUBB6, PHF5A, GADD45B, LDLRAD3, UBL7, PLXNA4, PDLIM1, REEP1, C8orf58, RRP12, CD177, B3GALNT1, KLHDC7A, TJP1, FLNB, PIM1, DPYSL3, PALD1, LOXL3, CACUL1, OTULINL, ANKRD13C, FANCE, FADS3, SLC5A1, MRPS25, IPO4, MYOF, MSLN, TMEM179, EEF1B2, TXN2, TNFRSF1B, EPHA2, MYORG, KRT75, WWC3, DHRS12, NEXN, INMT, TNIK, PHB2, SLC46A3, WWP1, ADAMTS15, IP6K3, MRPS33, NOS1AP, PRTG, LAYN, XDH, KAT2A, OLFM2, GPC1, GABARAPL1, PHACTR4, PLP1, GRHL1, BCL2L11, FLNA, ATP1A2, PCSK9, RPL41, ARHGAP29, IL6, SPAG7, CXADR, GTF2A2, SMURF2, SPART, GPX1, LIPH, SYNPO, JOSD1, PPP2R5A, SLC47A1, PAFAH1B1, SYDE2, TRAM1, SSRP1, DNER, METRNL, CYB561, NME1, MEX3A, NRROS, JPH2, UBXN10, MSRB3, ANK2, ADAM10, INSR, TMOD3, TXNRD1, SPANXB1, SLC9A3, OTUD1, CASP4, ATIC, GJC1, GFI1, RNF11, AFAP1, PHB1, ANXA1, UBE2QL1, ARHGAP10, SSBP1, RPL8, SIRPA, VARS2, CACNA1I, AHCY, RPS17, AJUBA, ICA1L, TINAGL1, ATP13A3, NPBWR1, TEAD1, CFL2, TRIM29, SPP1, FBLN7, CALD1, NQO1, TXNDC11, BBC3, TCAF2, RPL24, CFP, ACTL6A, PPFIBP2, RRAS2, PCDHGB5, SHISA2, GPANK1, FBL, RUVBL1, ETS2, IL17RD, SPANXC, ZNF281, RRS1, CEACAM19, SDC2, ATP5MC2, HSPB3, DUSP5, GNG4, IFI6, GALNT9, ADORA1, CADM3, SETD9, CHGB, INTS6, LRRC18, SPRY4, CDK5R1, TMEM255A, SLC35G1, FST, RPS3, BPGM, POLR1C, SLC17A5, NFE2L3, PLIN4, PIR, ENTREP1, IGF2, SWAP70, ACTL8, KLHL5, PAM, CFAP68, LCP2, TUBA1A, GPM6B, FCHO2, RPL36A, RCAN1, DCUN1D1, UTP4, BMAL2, SKA2, CARD11, ME3, FAM20C, LHX8, ZNF551, TMEM230, FAM171A1, TPM1, TENT5C, CYBRD1, BIRC3, PTPRJ, EMP1, LRRC8C, UBE2G1, PKNOX2, TGFBI, KRT80, HHLA1, SLIT3, HARS2, CPD, ANKH, PLEKHF2, GAL, RPL10A, NPIPA2, CXCL16, ACSS3, RAB36, ANO6, TOMM5, MON1A, NRXN2, AMOTL2, VARS1, BZW2, MLH1, GEMIN6, MRAS, TAX1BP3, STMN3, HUNK, SELP, TUB, TRIM24, CDH3, PKD1L2, ADGRA2, SYT13, NXNL2, KCNC1, STX1A, MANEAL, UNC13A, WWC2, ITGB2, LYN, RPS27, PPP4R4, PLA2G2C, ELFN1, TUBB3, SYNE2, CYP2U1, METTL2B, TIMM13, SPTBN5, FLNC, MFSD6, L3HYPDH, NACC2, FXYD6, MAP1A, CAPN6, CLDN2, ALS2CL, RPS23, STOML2, FMC1, SLC44A1, EXOSC4, COA4, SLC1A3, RCE1, PA2G4, ATG5, EIF3I, NEDD4L, PLPP4, FGD5, NOTCH2NLA, SSPN, SLC13A5, TUFT1, RBPMS2, CLDN15, ASS1, RPL22L1, ATP11A, CSKMT, LAIR1, BOLA2, FKBP1A, ELOA, COL16A1, HDAC9, FTH1, NFIB, TMEM208, CUL1, RAP1GAP, ARSI, SRD5A3, SPATA2, THBS1, ALKBH2, MYO10, TMEM145, PPP1R16B, CEMIP, FARP1, PTPN22, GCLM, COL1A2, PTX3, PFDN6, MILR1, SPOUT1, CTSZ, TTC39C, STK35, PDP2, CASP3, MATN3, CPA4, TFE3, CYTL1, TVP23B, ABHD11, MLPH, CHRD, ZMAT4, GNE, UBR3, CRADD, CLEC3B, CTBS, AGFG2, EGFR, SAPCD2, SH3BP4, LGALS3, IGSF9B, ERBB2, TIAL1, VPS37C, ARHGAP31, EIF3K, RARRES2, TP53I11, TF, SIPA1L1, RPS2, BHMT2, MAP3K21, MRPS26, HACD1, FZD7, NUAK1, RPL31, PGM3, KCNIP1, MYO1C, CHST4, STXBP6, APOLD1, LRRTM2, TSEN2, PNPLA6, PRDM13, CHD5, IDH1, ZNF619, NBPF19, DNAAF5, MCUR1, SEPTIN10, BPIFA2, EXOSC2, TRAK2, SBDS, RAMP2, ISG20L2, P4HA1, P2RY11, UTP14A, ROCK2, MYL12B, C2orf72, SYP, NIP7, SFXN4, KLF2, PAFAH2, C1orf198, TEAD4, SMO, RPS8, PSMC4, HLA-DRA, PEAR1, NPIPA7, TSR1, IL6R, PIK3R5, TRIM9, RAB3C, LMOD1, SHC1, CNIH3, RTN4R, AATF, VASN, RPIA, PUS3, CALM3, CALHM2, KRT15, SORT1, MLLT3, KCNK6, LPCAT2, NMRAL1, NFYA, TGFB2, SERTAD2, RCC1, SLC43A3, GMFG, FERMT2, NSUN7, FIGN, LIMD2, RAB3D, NOP10, MYO5C, RFK, BCOR, BCL2L1, EIF2AK1, QSOX2, LYZ, CROCC, WNT5B, ADAMTSL1, MRPS23, ARHGAP23, TNMD, CSDE1, ITGB3, RBPMS, ESX1, ABHD5, FAM167B, SEL1L3, COPB2, TMEM204, LPAR1, PEA15, ITGA1, TIMM8A, LDLRAP1, DNAJC3, SP110, RGCC, NR1H4, CCDC137, ACSL3, DAPK1, THTPA, GABRE, YBX3, CCT7, PHF10, WNT5A, SMOC1, MTG1, CAV2

Column: elife-62857-fig3-data2.xlsx-DEgenes_SW872_CAMTA1_vs_subEV-Gene
Genes (569): KRT15, SV2C, NPIPA7, SMARCA1, CLU, LRRC15, COL12A1, ANKMY2, EPB41L3, ZNF497, CHST11, SACK1H, NEFL, PAK3, PPP1R3B, PYCARD, DDX24, ANXA6, RAD51D, FAT1, ELOVL2, ENPP2, ARL4C, STARD13, FLNB, P2RX4, GZMM, TM7SF2, NMT1, PYGL, SOX17, NPPB, ESYT2, CAMKMT, LRRN2, RENBP, ITGB3, IL2RB, IFI30, PPIC, LPIN2, ACOT9, B4GAT1, STMN3, HSF4, SEL1L3, RARRES2, NBEAL2, TACC2, RARRES1, EP300, ZNF521, KHDC4, MIDEAS, LZTS3, BLVRB, PSG6, MAT1A, PDZRN3, SPCS3, SH3RF2, LPXN, CD24, SLIT2, C19orf25, SNRPN, DOCK9, CUX2, PARN, PGAM2, CRACR2A, PDLIM3, TUBB3, SHE, PLEC, CMBL, LPCAT4, CARD19, KIAA0408, CHST2, IFI27L1, IMPDH1, SPCS1, GAB3, RGS4, ABTB3, ACVR2B, PMVK, TPT1, MYH9, KBTBD11, RAB30, NBL1, SPTAN1, HES6, ZCRB1, SCN4B, TSHZ2, HSPB8, TTYH3, ABCA3, ID3, COL7A1, SRRM1, DYSF, PRRC2C, TSPAN18, VAMP8, SANBR, MAFB, SCN1B, SLC2A4, PPL, BRI3, PRICKLE1, PLA2R1, INPP5E, DUSP15, NAIP, UBR4, SYP, VAMP1, PRR7, FBLN5, STK39, HUWE1, PRICKLE3, TLCD1, CXCL14, BEND6, BAIAP2L2, MC1R, TRO, TSC22D1, RIC1, GPT, MAGED2, HMOX1, ELF3, C11orf71, EP400, C1orf115, PRKDC, ANXA4, PHYH, MT-ND6, TBXA2R, FAM193B, MFAP4, CPNE7, AKAP13, ALPL, VIPR1, TMEM151A, LY6G5B, TOMM7, PRKAG1, ACKR1, CNIH1, UBE2QL1, MS4A6E, PFKP, HLA-DMB, SLC6A12, DDX25, TXNDC12, SYT17, NOS1, NBPF15, MAGEA1, IFITM1, MED28, KRT80, CLIC6, FKBP14, MAGEA10, SEMA5A, FHL2, VCAN, PDGFRL, CEP250, MT-ND5, AMOTL2, ELOVL4, PHOSPHO1, EGFR, ASPHD1, ASPNAT, PDZD7, GNG7, GALNT14, SIPA1L2, SDCBP, CKMT1B, BMF, RWDD2A, IL4I1, GREB1, DNM1, LUZP1, HLA-DRA, AKAP8L, TNFRSF11A, LPL, VLDLR, CLIP3, ARMC5, HAND1, ABHD8, MICAL3, MSTO1, FXYD6, TUSC3, SNCAIP, FPGT-TNNI3K, EPHB2, CT45A5, FHDC1, HEXB, ATP2A2, ACKR3, CCNO, PYGB, EZR, COCH, CASP10, CHAD, SPEN, NEURL4, USP2, SLC23A2, KIF5A, CPVL, MDN1, MAMDC2, PRDM1, DPYSL2, SLC27A5, NFASC, CD33, NEFM, PTPRN, TFPT, AIFM3, THBS1, RAMP2, LAMA5, MCF2L, MAP2K4, TMSB15A, ARID5B, ATP9A, TMC6, SRRM2, IFT172, MAST1, HEG1, ZMIZ2, SH3PXD2B, MAGEE2, OOEP, RNF145, DENND5B, SLC7A8, CNTNAP1, TYRP1, FPR2, MS4A15, CDCP1, SERPINB9, ANKRD34A, HIPK2, RTN4RL1, TPPP, ADRA2C, CSKMT, HTR2B, FUCA2, FOSL2, PRKCB, PDE6B, SH3BP4, HOXA1, HACD4, TRNP1, PITRM1, IFIT2, NEFH, CYP4F8, AGRN, NUDT14, ADAMTS15, IQSEC1, RASAL3, HPSE, USP22, CKM, ELFN1, CNTNAP3, CRYZL2P-SEC16B, DHRS4, TRIO, S100B, DMTN, STK36, PDLIM5, CAMTA1, MTSS1, ADAM22, JPH4, ATP1A3, SDR42E1, CCN1, AHNAK, SLC7A10, TDRD10, SLC45A2, PDP1, CD79B, ECSCR, VGF, TXNDC16, MMP2, DPP7, CCDC92, NOP56, CRMP1, ID1, AKAP12, AHNAK2, CMC4, CADM3, AMIGO3, SLC25A48, SCAPER, ST6GAL1, RRAGD, NBPF10, PIF1, SDK1, FABP6, CDS1, SPTBN1, DYNC1H1, CYRIA, XAGE3, FTL, NID1, LDB2, FBXO2, MT-ND1, GPNMB, ARHGAP9, CYBRD1, MAP6, PNMA1, AHI1, EPDR1, PXDN, TRRAP, HAGHL, TMEM35B, TUB, NAP1L2, DSP, PROCR, TMOD2, COLEC11, SCN8A, MAGEL2, ELMO1, PNMA3, PALM3, DBNDD1, PLXNB1, FHOD3, GPX7, PCSK9, CDH2, PLK2, ARMC9, CALB2, SYPL2, COL8A2, SLC6A6, ANO7, ENC1, CKB, ZNF219, PTCH2, RALGPS1, CDH4, CAPG, CFP, IDS, UNC5CL, GFPT2, ATP13A2, KRT81, FOXK1, TRAM2, PPARGC1B, MRPL52, ABL2, PTPRJ, PPP1R16B, WNT9A, CAPN6, NPIPA1, LBP, NDUFS1, CCNDBP1, KRABD2, MLLT11, SYNC, ZKSCAN7, MAP1A, PRND, HMGA2, LRIG1, NBPF20, MAGEA11, NBPF19, EDN1, DENND2A, FEZ1, SZT2, CDK5R2, AS3MT, GDF5, FAM20C, DPYSL3, NRBP2, ITGA1, TMED10, LGI3, CFB, PTGER2, ANPEP, ZNF524, IFITM2, KRTAP2-3, SLC9A3, GZF1, SNURF, SYNGR2, CNTFR, GON4L, ZMIZ1, ZNF467, GSR, LYPD1, TRIM36, SNAP25, APOE, CD74, SMPDL3B, PFN1, CPE, OLFML2A, PPP3CA, SLC9A7, CORO2B, XYLT1, NEGR1, PTPN14, APOC1, CORO7, TBC1D4, PKP2, EEF1A2, MLST8, PLTP, NAV2, BIVM-ERCC5, HOXC12, CYSLTR2, CAMK1G, NTSR1, CNNM1, FTH1, EHD3, ESYT1, NGFR, PLCXD1, TMEM131L, TRAF3IP3, PLPP5, DNAH8, PREPL, MOAP1, BEX5, DDT, CTSZ, KLF6, SON, KDR, ALDOC, MMP25, WNT7B, FAR2, PRCP, LYNX1, YJEFN3, HIVEP1, BCOR, AARD, PDGFC, GPRASP2, FAM133A, TMEM158, ADAMTS6, TMSB4X, MACF1, NEK9, KLC2, GPRC5A, COLEC12, IL10RB, HIP1, PNMA6A, TTC19, FCRLA, MB21D2, SYT7, MAGEE1, NACC2, ZNF721, CAST, UGCG, PEG3, CALM1, SYT2, IFITM3, WFDC1, DOCK4, SULF2, CALM3, ACYP2, SRGN, REEP1, CYP26A1, KAT2B, MAGEC2, DYNLL1, IRAG1, TMEM255A, MUC5AC, REEP2, PIK3CB, ABCC4, GALK2, NOTCH2, AGMAT, KMT2A, MR1, COL9A3, TMEM119, MYH10, CCN2, MAP1B, SLC25A28, MAN2C1, STRA6, SDR16C5, RASGRP2, DAPK1, KCNIP1, VWA7

Column: elife-62857-fig4-data2.xlsx-YAP5SA_ChIP_RNAseq_merged-ENSEMBL
Caption: significance along the X axis for TAZ-CAMTA1, YAP-TFE3, and controls (Figure 4—figure supplement 2B–F; **Figure 4—source data 2**)  Differentially expressed genes also bound by fusion proteins and controls as determined by ChIP-Seq
Genes (513): SYNPO, MYO1C, GPCPD1, MACROD2, PCSK1, EXD3, LMNB2, PDZD2, EXT1, LACTB, PARVA, CLU, SPTAN1, KIAA1549, FHL1, VSIR, MTUS1, SPAAR, IL1R2, PDGFA, MAFK, NREP, MYLK3, ST3GAL3, MEAK7, TEX10, SUSD2, SAMD4A, TRIO, KIRREL1, IER5L, COL9A3, BCL9L, PCED1A, PXDN, MED15, PKIG, TUBB6, PKNOX2, RUSC2, FKBP9, SLC22A5, PIK3R6, PIP5K1A, LAMB4, ABCA4, FAM133B, CTDSP2, HSBP1L1, PTTG1IP, ZNF185, ROR1, EPAS1, CFAP300, CTNND1, VGLL4, MSRB3, ALDOA, WTIP, SMAD7, CDC42EP3, CGNL1, CAVIN3, FRMD4A, GNG11, MED30, ARID1B, PTGER4, RIOK3, MAP3K1, EBNA1BP2, SLC1A7, ZNF335, IFT81, GTF2IRD1, DRD2, DIAPH3, USP43, MYZAP, HSD17B6, STMN1, IGF2BP1, ZMYND8, ADAMTSL4, BLK, PICALM, SDR42E1, BAHCC1, SLC39A1, RPL22L1, JMJD1C, PLEC, OCLN, PTCH1, COL1A1, DPF3, IGSF23, SARS2, CD180, GALR1, RPS16, SHROOM3, BMP7, SCRN1, SLC12A4, CAVIN1, NNMT, ARHGAP29, MYL12A, TGFBR3, SEMA3B, PDE6A, ZFP36L2, BACH1, FILIP1, MGAT3, BCAR1, FGFR3, MB21D2, COL5A1, FLNA, SORL1, NOP53, VMP1, KRT80, SPRY2, PEAR1, CARD10, SLC35G2, CCN1, RBBP6, RMDN1, TOM1L2, DYSF, RAPGEF1, ETS1, EPHB3, DKK3, AXL, SNX5, HDAC7, CDH1, ZP3, TXNRD1, RXRA, SOX12, CDH3, TBC1D8, EHD1, GADD45B, KAZN, C11orf96, ADAMTS12, SPTBN1, HOXC13, ANKRD55, RFK, PTPN14, FHAD1, SNU13, COL12A1, PRKCE, BCL2L1, ATXN10, BICDL1, ARHGAP23, SERPINF1, PDCD1LG2, TXNRD2, AHNAK, NXN, PIEZO2, CHSY1, MYL12B, MINDY2, PDP2, FBXL4, RNF41, SOCS3, RRAS, SSBP3, ZSWIM6, PRSS8, BNC1, PWWP2A, HOXA1, PABPC1, PIK3R1, MAP1B, MSI2, CAVIN2, NFIX, SRRM3, DENND2A, RANGAP1, NCOR2, CEP41, RAPGEF6, PTPN21, NCS1, COL5A3, PDE9A, WHAMM, CRY1, C8orf58, UBC, CFAP251, CACNG4, TGFBI, EDNRB, SYDE2, C12orf75, PHLDA1, FNDC3B, NKX2-6, BUD13, MAP4K4, KRT86, SERPINE1, ZNF703, GABRG2, CLPTM1L, PSD3, B4GALNT4, RASGRF1, CRIM1, KRT18, LRRC61, CDYL, CDC7, CYFIP2, ITGB2, SMAD3, NUAK1, FOXA2, MSL1, PWWP3A, DDR1, ADGRA2, DENND3, ZNF462, UBR4, ANLN, PRR5L, HS6ST1, GRAMD2B, HMGA1, SARAF, SOX9, MMD, TRIP10, NEK6, VSTM2L, TBC1D2, EEPD1, PELO, TNS3, VAT1L, LIPC, ZNF469, TAGLN, HEG1, ACTBL2, LIMS2, AJUBA, SLC17A5, EHD3, RABGEF1, ARHGAP27, AMOTL2, ZNF217, CCN2, SLC25A25, MAD1L1, ASPHD2, ANKRD33B, RHBDF1, GNA14, CREB3L1, CNN2, ENO1, CORO2A, RCAN1, NECTIN1, SHLD2, BMPER, ADAM10, NUAK2, TMCO4, PTPRU, AVPI1, SEC22B, CENPN, NR2F2, GALNT10, ANKRD2, PRSS23, SUGCT, FNIP2, SDK1, UBE2H, ANXA3, SWAP70, RNF216, ANXA2, CDC42EP1, FLNB, DNAH5, SARDH, CEP85L, DAPK1, CPA4, SLC38A9, CYTH3, IER3, UPP1, NUDCD2, MRPS23, RGS3, EFNB1, ZG16B, DROSHA, SLC14A2, PRKCH, PACS1, NT5E, PPP1R12B, METRNL, ARHGEF10, OXR1, PLAC1, RASA3, IL6ST, SHC1, STOM, SAE1, SYDE1, MAFF, GTF2I, HYI, LLGL2, SHLD1, TRIP6, CDADC1, TIMP2, ETV4, APBB2, MARVELD3, SEPTIN7, RHOBTB3, LRCH1, PRKAG2, KATNAL1, RAPGEF3, CYP24A1, CBX7, S100A10, LRP5, KLHL29, TLE1, CDH13, ADAMTS15, JADE1, FOSL2, TSPAN4, PKP4, ARNT2, RAPGEF4, SBF2, PTBP1, PHLDB2, FSCN1, ANKRD1, KANK1, ABHD4, LIFR, DLC1, SYNJ2, URGCP, WNT5B, LIN28A, REPIN1, DAG1, DNAJB6, KCNU1, IQSEC1, CXADR, TRNP1, NOG, ARL4C, MB, LIF, FOXD2, JUN, APLN, AKIP1, ATXN1, CCDC102A, DLX2, LRP6, MYH9, AFAP1, RRAS2, SERTAD2, TMEM232, ANGPT2, PADI1, ERCC2, PLXNB2, MYOF, LATS2, CCDC85C, CRADD, TMC1, FZD2, AOPEP, GAB2, ZNF608, OSER1, MATN3, CDK14, DENND4A, CHD9, HMGA2, DNPEP, ITGB5, RAI14, PREX1, DUSP5, REV1, BCAR3, CCND1, CD44, DDAH1, GPX8, LTBP3, NUP93, TAX1BP3, CAV2, PHACTR4, CTSB, ITGBL1, COL26A1, CAV1, GLI2, MBNL2, STRA6, NXNL2, MICAL2, EML4, PRKCB, PLXNA4, ANKLE1, ALDH3B1, SNX24, MYO7A, ARHGEF28, PLXND1, NAV2, ITCH, CCDC71L, RHEB, ATF7IP, SLC2A3, KRT8, SCARA5, TCHH, YWHAG, PTPN1, RUNX2, EPHA2, PLK2, PIM1, COL6A3, AZIN2, RFTN1, TRABD2A, IGF2BP3, IQGAP1, DRD1, AGK, SMAD6, SH3BP4, GLI3, SNX8, INPP4B, TPM1, TMEM200B, BACH2, MYADM, AUTS2, MINDY4, EHD2, TNRC6A, MTSS2, FOXE1, COL27A1, PDE4D, COQ2, ALPK2, XXYLT1, ADAM9, BASP1, KCTD11, SDC4, TTC7A, TNFRSF12A, YAP1, ASAP1, KLF9, VXN, BCAS4, PSCA

Column: elife-62857-fig4-data2.xlsx-YAP5SA_ChIP_RNAseq_merged-Gene
Genes (511): CDC7, EFNB1, DENND4A, ADGRA2, CDC42EP3, COL9A3, ARL4C, BCAR3, ROR1, PLEC, CAVIN1, CDYL, TBC1D2, FSCN1, ARNT2, SPAAR, ZNF469, TCHH, SOCS3, ATXN10, FNDC3B, IGF2BP1, SCRN1, PHLDB2, MMD, ENO1, TRIP6, AOPEP, EBNA1BP2, RASGRF1, APBB2, CRIM1, VSIR, NCOR2, UPP1, ARHGEF28, FAM133B, LRP6, WHAMM, BCL9L, SLC1A7, DROSHA, STMN1, RASA3, PIEZO2, AFAP1, NR2F2, SBF2, NUDCD2, ANXA3, VXN, DPF3, ANXA2, TAX1BP3, NXNL2, PRKCB, CRADD, ATF7IP, AVPI1, GNG11, ABCA4, EPAS1, PDE6A, ALDOA, SMAD3, SMAD7, SHROOM3, HSD17B6, TXNRD1, EEPD1, COL12A1, TGFBI, RAPGEF6, SNU13, CXADR, TNFRSF12A, CORO2A, EPHB3, SHLD2, BNC1, ANKRD2, FGFR3, AZIN2, ZFP36L2, CYTH3, NUP93, PPP1R12B, RAPGEF3, EPHA2, CNN2, FHAD1, ZP3, MYH9, NOP53, KRT86, CCDC102A, DDR1, RRAS2, ANKRD33B, STRA6, REV1, PDCD1LG2, KCNU1, RHBDF1, PELO, CCN2, FLNB, EML4, LIF, NUAK1, RNF41, SAMD4A, ANKRD1, BICDL1, CHSY1, MYO7A, RGS3, TSPAN4, RPL22L1, SLC14A2, CDC42EP1, C11orf96, MYZAP, IL6ST, RAI14, CAV2, TRNP1, CHD9, SMAD6, ZNF608, TBC1D8, DDAH1, ADAM9, PABPC1, RIOK3, ITCH, AHNAK, PKIG, AXL, KAZN, ETS1, LIN28A, FOXD2, FOSL2, TTC7A, TAGLN, LRRC61, NCS1, YAP1, CDADC1, SUSD2, MAD1L1, CCND1, ZNF703, MB21D2, ARID1B, IL1R2, KIAA1549, KLF9, PDP2, LACTB, MAP3K1, MRPS23, ABHD4, ZNF335, RUSC2, CTNND1, URGCP, IQGAP1, NUAK2, PADI1, UBE2H, USP43, MYLK3, GTF2I, ZSWIM6, ADAMTS12, ANGPT2, SYNPO, PDGFA, APLN, PTPRU, CACNG4, SHC1, COL5A1, CD180, ETV4, SLC35G2, PWWP3A, MARVELD3, HOXA1, FKBP9, PLAC1, ADAMTSL4, SWAP70, TIMP2, LAMB4, GRAMD2B, PWWP2A, EHD2, ARHGAP23, CTSB, OSER1, KLHL29, PIK3R6, PTTG1IP, ASPHD2, KCTD11, NREP, MED15, TRABD2A, MED30, CAV1, MTUS1, IFT81, ZNF185, SARAF, METRNL, CDK14, VAT1L, TPM1, ITGB2, PREX1, SLC25A25, MTSS2, HEG1, SARS2, PACS1, DAPK1, HOXC13, MSL1, DRD1, UBR4, SSBP3, RCAN1, PLXNB2, GTF2IRD1, FOXE1, GALR1, VGLL4, COL5A3, NFIX, RFTN1, BASP1, DNAH5, FOXA2, PKNOX2, TMEM200B, GALNT10, SDC4, GLI2, TNS3, SERPINF1, ARHGAP27, DRD2, RFK, CFAP251, ALPK2, KATNAL1, NAV2, LLGL2, IER3, CYP24A1, MB, MATN3, ANKRD55, MYL12A, LATS2, CLPTM1L, TGFBR3, TEX10, PICALM, CD44, SLC2A3, SLC39A1, EHD3, REPIN1, JUN, TUBB6, PCSK1, COL1A1, C8orf58, ASAP1, KANK1, LIMS2, DLX2, SLC12A4, AGK, SDR42E1, PSCA, SYNJ2, PTPN1, PTCH1, PIK3R1, ZNF462, PSD3, PDE9A, SNX5, LIFR, WTIP, FILIP1, CEP41, GPCPD1, RANGAP1, MAFF, BCAR1, NKX2-6, MACROD2, ZMYND8, IGSF23, KRT80, TLE1, DUSP5, RABGEF1, KRT18, MICAL2, TMCO4, MYOF, XXYLT1, NOG, VMP1, CLU, RNF216, PEAR1, CGNL1, EHD1, NT5E, FBXL4, IGF2BP3, SUGCT, OXR1, SNX24, PLK2, TRIP10, SEMA3B, C12orf75, COQ2, BACH2, BAHCC1, BMP7, STOM, CRY1, ZG16B, LTBP3, PRSS8, BCAS4, GADD45B, FLNA, ADAMTS15, VSTM2L, SAE1, SPTBN1, MSRB3, CDH1, LIPC, INPP4B, PRKCE, BACH1, MAFK, NXN, BMPER, PRR5L, MYADM, PXDN, ADAM10, BCL2L1, KRT8, TMC1, CDH3, RBBP6, RMDN1, PHLDA1, ITGB5, ITGBL1, PTGER4, SYDE2, SNX8, MEAK7, CENPN, HYI, SERTAD2, PLXND1, JADE1, SYDE1, SHLD1, CAVIN3, FNIP2, RPS16, HDAC7, SPRY2, CCN1, EDNRB, CARD10, GPX8, COL27A1, DENND2A, GNA14, BLK, CTDSP2, IQSEC1, MBNL2, MSI2, SRRM3, RRAS, RHEB, YWHAG, ACTBL2, SOX9, EXT1, S100A10, UBC, TMEM232, GAB2, PRSS23, CYFIP2, ARHGAP29, ZNF217, OCLN, SCARA5, DAG1, COL6A3, SEC22B, PIM1, SLC22A5, WNT5B, DENND3, PCED1A, PRKAG2, CPA4, ALDH3B1, AMOTL2, DLC1, MINDY2, PARVA, CBX7, ANLN, TXNRD2, DKK3, NNMT, ST3GAL3, SORL1, SLC38A9, SERPINE1, MINDY4, SDK1, FZD2, GLI3, PRKCH, NECTIN1, DNPEP, CREB3L1, EXD3, CFAP300, TRIO, HS6ST1, PIP5K1A, TOM1L2, RHOBTB3, GABRG2, SH3BP4, PTPN14, HMGA1, PKP4, B4GALNT4, MGAT3, CEP85L, PLXNA4, DIAPH3, PDE4D, KIRREL1, COL26A1, NEK6, MYL12B, MYO1C, AKIP1, RUNX2, DYSF, TNRC6A, SPTAN1, MAP4K4, RXRA, SARDH, CCDC71L, RAPGEF1, LMNB2, LRCH1, CDH13, FRMD4A, CAVIN2, LRP5, DNAJB6, CCDC85C, PDZD2, HSBP1L1, FHL1, ARHGEF10, SOX12, JMJD1C, ERCC2, SLC17A5, PHACTR4, ATXN1, IER5L, RAPGEF4, AJUBA, AUTS2, HMGA2, ANKLE1, BUD13, MAP1B, PTBP1

Column: elife-62857-fig4-data2.xlsx-YAP-TFE3_ChIP_RNAseq_merged-ENSEMBL
Genes (122): KRT86, DUSP5, FILIP1, ITGA1, SAMD4A, SORL1, KLHL29, STOM, C11orf96, AVPI1, TCHH, PDCD1LG2, PARVA, DRD1, RNF41, SEMA3B, PDGFA, FLNB, RHBDF1, ATXN7L1, CCND1, CDH1, DAG1, PTK2B, WTIP, MARVELD3, SERPINE1, SLC17A5, KANK1, RFK, CXADR, LATS2, KRT80, IER3, MYOF, ADAM9, BACH1, MAFK, CCN2, MBNL2, SLC2A3, BASP1, ZNF185, NNMT, ITGBL1, RRAS2, ALPK2, NXN, PIM1, UPP1, TPM1, TNFRSF12A, MTUS1, HEXB, FAM180A, BICDL1, BCL2, METRNL, PRKAG2, CYREN, CLEC3A, WHAMM, CPA4, RAI14, PRKCB, PLAC1, PSCA, MSRB3, RCAN1, KAZN, GADD45B, LIMS2, BMP7, ZNF469, DKK3, CTSB, SPTAN1, OSMR, VGLL3, TEAD1, ARHGEF10, COL12A1, BNC1, EXOC3L4, SLC35F6, RFTN1, PRKCE, MATN3, CAVIN2, WNT5B, ABHD4, IGSF23, LIF, VXN, EPAS1, MB, SMOX, HOXA1, ANKRD1, CYFIP2, RASGRF1, CSNK2A3, EPHA2, MYADM, FOXE1, TXNRD1, CCN1, EDNRB, AJUBA, PTPN21, ITGB2, SYDE2, OCLN, HSBP1L1, CDC42EP1, SOCS3, TAX1BP3, AMOTL2, SYNPO, PTCH1, MAFF, CALD1

Column: elife-62857-fig4-data2.xlsx-YAP-TFE3_ChIP_RNAseq_merged-Gene
Genes (121): CYFIP2, MAFK, MAFF, WNT5B, KLHL29, CALD1, RNF41, CSNK2A3, CDC42EP1, ANKRD1, RRAS2, MTUS1, METRNL, CCN2, HEXB, SLC2A3, HSBP1L1, WHAMM, BACH1, SYNPO, ALPK2, PIM1, SEMA3B, TPM1, PSCA, OCLN, KRT86, BASP1, MBNL2, GADD45B, CYREN, EXOC3L4, COL12A1, SOCS3, ZNF185, LIF, CPA4, SPTAN1, SMOX, PDCD1LG2, ITGBL1, OSMR, UPP1, VGLL3, FOXE1, AJUBA, MYOF, MATN3, PRKCE, CTSB, CCND1, EPAS1, TCHH, C11orf96, IER3, DUSP5, PTCH1, RFK, CXADR, SLC17A5, MB, BMP7, TXNRD1, BCL2, PARVA, SERPINE1, EDNRB, SORL1, HOXA1, AMOTL2, SAMD4A, WTIP, ITGA1, CDH1, SYDE2, PDGFA, MYADM, TNFRSF12A, RASGRF1, CLEC3A, FAM180A, BICDL1, ITGB2, KAZN, ARHGEF10, ATXN7L1, EPHA2, DAG1, CAVIN2, PRKAG2, TAX1BP3, ADAM9, RFTN1, PTK2B, VXN, KRT80, LIMS2, IGSF23, FILIP1, KANK1, MSRB3, PLAC1, DKK3, PRKCB, STOM, ABHD4, CCN1, SLC35F6, RCAN1, DRD1, NNMT, RAI14, NXN, RHBDF1, BNC1, ZNF469, FLNB, TEAD1, LATS2, MARVELD3, AVPI1

Column: elife-62857-fig4-data2.xlsx-TAZ4SA_ChIP_RNAseq_merged-ENSEMBL
Genes (217): UBE2QL1, CALM2, TMEM130, FZD2, ALPK2, PLEKHA6, BASP1, LOXL4, KRT8, CDC42EP1, ACTBL2, ITGBL1, PPL, VSIR, BMPER, CST6, MICAL2, SHANK2, VAV1, BCL2L1, GRIK4, NPY4R, NEDD4L, CRIM1, TMEM45A, ASAP1, USP43, CPNE7, C2CD3, ASB18, CAPSL, WTIP, DENND3, NXN, PRKCE, CAV1, KLF2, CBX7, KSR2, SYNPO, COL12A1, ADRA1B, TAX1BP3, INSYN2B, CCND2, LIMA1, NNMT, GSDME, EXT1, UQCRHL, ETS1, SEMA7A, KCNU1, AHNAK2, TXNRD1, FOXA2, SHOC1, CDC42EP3, PHLDB2, GDPD5, NT5E, RUSC2, FAM180A, ADAMTS6, FOXL1, COL8A1, ASPHD2, TIMP3, PIM3, SERINC2, DYSF, METRNL, TINAGL1, PODXL, UAP1, SALL3, TMEM45B, CYTH3, TBC1D2, MYL12A, EPS8L2, ATG9B, SH3BP4, GADD45B, DOCK9, COL13A1, FLNC, F3, GDA, ZP3, DNAH5, INHBA, OCLN, VSTM1, TTC7A, HS3ST5, DOCK2, EBF2, TNFRSF12A, TNFSF15, JDP2, TRIO, FAM131B, FAM107A, CMIP, ARL4A, NEK6, NPPB, NOG, VWF, FST, SDC4, C16orf95, MARCHF4, SERPINE1, CD44, LACTB, PKP2, PDGFA, SMOC2, ADTRP, ADAMTS18, RBM24, NABP1, WNT7A, DIO2, MYLK, NEDD9, CCN2, HHAT, TENM2, ARHGEF28, ACTN4, PRKAG2, PDGFB, NUAK1, AMOTL2, LIN28A, KLF4, ANKRD33B, FIBCD1, ELFN2, H1-2, LURAP1L, CES3, TXNRD2, ADAMTS16, CCND1, EPHA2, MTSS2, PLAC1, RRAS2, CRISPLD2, EBNA1BP2, CCDC85C, FLNA, IGFBPL1, OGFRL1, ANKRD1, PDE1C, WWC2, ITGB2, CARD10, KCMF1, CAV2, CD274, UPP1, CCN1, ATF3, PALS1, IL12A, DNAJB6, EYA2, DENND2A, AJUBA, SHB, FOXE1, ACKR3, ROBO4, SERTAD2, GOT1, NF2, WNT7B, MB21D2, NFIX, SLC8B1, MYEOV, PRAG1, PDCD1LG2, CITED4, AHNAK, PXDC1, UBASH3B, ZNF469, AXL, MAFK, MID1, UPB1, FOSL1, ADGRG1, MGLL, ARL4C, C12orf75, FLNB, FTSJ1, LATS2, MYH9, HEG1, KRT80, HYI, ADORA2B, CDH4, PLCB4, APLN, MAP3K20, ARHGAP23, CYP24A1

Column: elife-62857-fig4-data2.xlsx-TAZ4SA_ChIP_RNAseq_merged-Gene
Genes (217): CALM2, PRKAG2, DENND3, PRAG1, IGFBPL1, CCND1, ADGRG1, APLN, VSIR, TMEM130, HEG1, ADAMTS16, PDGFA, SALL3, GSDME, MTSS2, DYSF, ARHGAP23, DOCK9, LOXL4, SEMA7A, ALPK2, INSYN2B, MYH9, ADTRP, MAFK, DIO2, ZNF469, CYTH3, F3, ITGB2, LATS2, ELFN2, DOCK2, OGFRL1, MB21D2, CAPSL, DNAJB6, TAX1BP3, NXN, FOXA2, EPS8L2, KSR2, EPHA2, VAV1, CCN2, MAP3K20, JDP2, PLEKHA6, FZD2, RRAS2, RBM24, KCMF1, CCND2, ATF3, NPY4R, GADD45B, PODXL, PDE1C, PALS1, FAM131B, ADRA1B, GOT1, ASAP1, ATG9B, EYA2, WTIP, TMEM45B, CCN1, ASPHD2, TENM2, NOG, TRIO, SERPINE1, CMIP, TNFSF15, CDH4, MYL12A, LIN28A, SMOC2, NUAK1, KLF4, PLCB4, TXNRD1, CPNE7, AJUBA, BCL2L1, NT5E, SERTAD2, ANKRD1, CD44, UPP1, TINAGL1, SYNPO, MYLK, FOXL1, UBE2QL1, TIMP3, PPL, CRIM1, HS3ST5, ASB18, PKP2, NF2, NFIX, CD274, KLF2, HHAT, COL12A1, IL12A, ACTN4, METRNL, CAV1, H1-2, UAP1, GDPD5, FIBCD1, MICAL2, C12orf75, AHNAK, NPPB, UQCRHL, USP43, PALM2AKAP2, C2CD3, UBASH3B, CARD10, AXL, ITGBL1, EBNA1BP2, KCNU1, CBX7, GRIK4, OCLN, VSTM1, ADORA2B, MGLL, FAM180A, LACTB, COL13A1, CCDC85C, WNT7A, TXNRD2, PDCD1LG2, AHNAK2, FOXE1, WWC2, PDGFB, NEDD9, ADAMTS18, SHB, CRISPLD2, FLNA, TTC7A, CYP24A1, NEK6, COL8A1, DNAH5, ACTBL2, ANKRD33B, UPB1, SH3BP4, FLNB, RUSC2, LIMA1, C16orf95, BASP1, CES3, KRT80, PLAC1, ARHGEF28, CITED4, DENND2A, ROBO4, SDC4, NNMT, GDA, SHANK2, ZP3, MYEOV, TBC1D2, PRKCE, TMEM45A, NABP1, CST6, PHLDB2, HYI, SLC8B1, KRT8, EBF2, EXT1, BMPER, ARL4A, CDC42EP1, CAV2, MID1, FLNC, PIM3, FST, FOSL1, ACKR3, INHBA, CDC42EP3, SHOC1, AMOTL2, FTSJ1, ARL4C, ETS1, NEDD4L, SERINC2, FAM107A, TNFRSF12A, PXDC1, WNT7B, ADAMTS6, VWF, LURAP1L
